Paper: PMC9528985 (part 2 of 2)
Source: Rummagene, which extracts columns of genes from supplementary tables. Genes are given as human symbols even where the study used another organism, and not in the table's order.

Column: supp_gr.276591.122_Supplemental_Table_S5.xlsx-Chd8_down-hgnc_symbol
Caption: Supplemental Material
Genes (529): LDB2, NFE2L3, IGSF8, NDUFS3, THAP11, RUFY3, C9orf72, N4BP3, WDR11, BPTF, CENPF, ADRB1, SCN5A, ARL4D, USP11, SEZ6, NF2, VASP, RPS4Y1, ECHS1, CAMTA2, HMGB3, MDGA1, CDH18, TMEM184B, BLCAP, ABL1, KARS1, EPHB2, COA5, RIMS3, SPATS2, TCEAL1, SRP68, AHI1, TRAPPC14, FOS, SLC17A7, TBC1D22B, FRMD5, PIGK, ZNF775, SLC6A1, ARMCX3, OCLN, MGAT4B, TAB2, SOCS2, TESK1, BTD, FIBCD1, RESP18, NECAB2, ZNF385B, TOMM20, CAMK2N2, CSPG4, WDR18, FOXO6, TMEM14C, CTDSP2, SYT1, EFNA3, LRRC75B, STRADB, B3GNT7, GDF10, PDXK, STK32B, MSRB2, ZBED3, POGLUT1, CRNKL1, ATAT1, FRS3, SLC35B4, JMJD6, EGLN3, FOSB, TMEM131L, C19orf12, RCL1, PDE4A, RAB3IL1, ELAVL3, SLC6A11, SLC25A44, RPS11, SIRT3, UBE4B, LARP1B, WDFY2, IER2, CNIH2, TUBG2, C2CD3, BTG2, PML, IDH1, NMRAL1, HCN2, METAP1, SEMA6C, ABLIM3, SIK1, PLD6, PPP2R2B, PORCN, UNC5B, GNAI3, AIG1, RGS11, DUSP1, TKT, ZNF580, TRIM8, TAF9B, DEAF1, CCK, MAFB, DZIP1, SLC9A5, FYN, CORO1B, HNMT, EXOC2, DENND5A, SYNGR3, ANKRD45, THAP4, OTOF, DESI1, CIC, ELN, TMEM267, FZR1, JPT2, ZNF362, SLC7A8, IMPA2, IGSF21, FAM163B, AIF1L, SCAPER, GPRC5C, ZNF512, BTRC, GTF2E1, SFXN1, RPL3, SLC27A3, AEN, MGAT5B, AK1, ASPHD2, DNAI2, CYGB, GALNTL6, ATP6V1G2, RBFA, MAPK8IP3, OGDHL, PHF1, SLC36A1, ALDH16A1, STK25, AKAP19, ZDHHC9, PITPNM1, TTC8, CTBP1, ACTN2, REEP5, NBAS, CUL9, UBE2Q1, RHOQ, OSTM1, ERBB4, STOM, BRD1, VPS41, UNG, DAB2IP, APOBEC1, CHD7, RTN1, TIMP2, SMYD5, FXYD6, TSPAN3, SEC31A, PHC1, ISLR2, ZNF395, TFB1M, DUSP6, SOCS7, CISH, HMGCL, IDH3B, WNT7A, ADAMTS18, TSEN2, CCNF, SLCO5A1, LBH, COX6B2, PAXX, ITPRIPL1, RPS20, IGFBP4, PRDX3, AMT, ASL, BTBD2, IDNK, MLLT3, ANKRD13A, TBC1D25, CKAP2, NEU1, BBS1, YBX1, SRD5A1, CDH22, PCNP, PTTG1IP, TSPAN14, OXA1L, TPP1, ACP6, EFNA2, BCAT1, SCRT1, DHODH, LSM10, DUS3L, EHMT2, CCDC85C, CHMP1A, FBXW8, TMEM97, DLL1, TMEM86A, TMEM185A, MPP3, PIAS4, LMAN2L, TRMT2B, RMI1, INHBB, CAMKV, BET1L, FAHD2B, PER3, LSM11, CHPF2, KIRREL3, DCN, LIPG, NTSR1, LHPP, FSTL5, KLHL13, ACHE, GYS1, BACC1, IGFBPL1, SLC35F6, SYT7, PRRC2A, TTC5, INA, TMEM138, KIT, NR4A1, CSK, RALYL, MIER2, INTS9, MMP24, PRUNE1, TCEA1, WNT7B, RTN4RL1, PARVG, CXADR, ARHGDIA, RAB2B, PRPS2, GAD1, BRSK1, MAGEL2, NFIL3, PPFIA4, TMEM132E, B3GAT1, SCRT2, PROSER3, TMEM184C, PHYHIP, GMCL1, MMGT1, TMEM177, MKRN3, PRR13, DOC2A, ARHGAP33, AHCYL1, TMEM222, SKI, ARID3B, SEMA5B, EVL, OPRM1, CACNG7, EEF1G, ERAL1, CLK3, BTBD10, FAAP100, CCND1, MAPK8IP1, PFAS, CDK1, HAS3, SCYL3, CDV3, EFHD2, KDM6B, SLC16A3, CPNE5, EFNB3, ARMCX6, UGDH, PAFAH1B3, TCEAL6, SLC29A2, EMC2, EIF2B5, RCAN1, ANP32A, SLC35H1, SLC29A1, MTCH1, KCNN1, GTPBP1, AMPD2, SHISAL1, CREB3L1, ANO10, FCGRT, TMEM201, ARX, CENPT, DBP, MYADM, KLHL42, FOXP4, CEP95, TNFSF9, SV2A, ENTPD3, RAB31, MYORG, PRMT8, LMF1, NCOR2, RAD9A, SFXN3, NPAS4, MAP3K20, SDHAF1, MDC1, NADSYN1, RCN3, SEPHS2, SGSM2, TRIOBP, MDH1, DACT1, SLC41A3, ISOC1, SLC45A1, TMEM158, PRMT2, SPAST, MTMR4, SULF2, CAND2, PRKAR1B, RDH11, EGR1, SLC32A1, PSD, KCNIP1, RPS6KA5, PLPPR5, HSPA1B, NBEAL2, LEPROTL1, GNA12, TRIM28, ANKRD40, ENTPD5, NCEH1, CAPN5, COQ10B, MFGE8, FNDC4, PCGF2, ERCC2, RAB11FIP3, LAGE3, NRSN1, PDZRN3, FTL, DLX1, AIDA, DPYSL3, SORD, MASP1, SLC43A2, SLC33A2, DNASE1, CSNK1E, PRMT1, SMOC1, AKNA, PSAT1, RAC3, ATG13, ACAA2, PPP1R14B, B3GALT5, ZNF385A, HLA-A, EGR2, PJA1, PHLDA3, ZNF575, RAPGEF1, MCM6, RHBDL1, S1PR2, CD83, MARCHF9, EPHA8, SLC25A23, HNRNPH3, FYRD1, CACNG5, LRRC47, PPP2CB, NOVA2, HAUS4, CGN, UNC5A, CYB5R3, BMAL2, CAPZB, SNTA1, SLC41A1, KCNG1, DLL4, ARHGAP23, CHTF8, SLC25A22, SLC9A6, ABHD11, TAP1, CHPF, P3H2, SLC35A2, GPR139, GPR176, QPCT, LMO1, KIF5A, APRT, AKIRIN2, CHD8, EGR4, AKAP8L, NASP, C11orf87, RET, TRNAU1AP, ITFG2, AKT2, LHX6, PMP22, B4GALNT1, SLC12A9, GRIN2D, ZFR2, ARC, FAM131C, TMCC2, HMGCLL1, GAA, KIFC2, NBDY, PER1, CERS1, CACNG3, CARS2, RPSA, DEGS1, SHC2, SIRT2, NRP2, DIRAS2, UBE2E2, VANGL2, SLC6A7, RPH3A, H3-3B, RALB, D2HGDH, GPR162, SUDS3, BCOR, SMTNL2, DOLPP1, LAPTM4B, JUNB, ADAMTS7

Column: supp_gr.276591.122_Supplemental_Table_S5.xlsx-Ash1L_down-hgnc_symbol
Caption: Supplemental Material
Genes (233): YBX3, MYH9, THUMPD3, C18orf32, CCN1, VPS13D, BTG1, MEAK7, FZD2, KCTD10, UHMK1, YJU2B, SCAPER, ACP1, SMAD3, ACAA2, TMEFF1, SCARA3, DAAM1, S100A16, PLXNB1, RUFY2, TRIOBP, TXNL4B, SLC6A7, GNG5, DUSP6, USF2, NEK6, WNT7A, DNAI2, HMGB3, DBP, NAA50, CACNG3, BKGD, FADS2, GUCY1B1, STC2, NIPSNAP3B, NRAS, PHGDH, SBK3, GRIN2D, RCN3, S1PR1, CCNE1, DDB1, AKNA, FSTL5, C1QTNF5, CCM2, EPHA8, SPTLC1, ADGRG1, FSTL1, LAP3, TSPAN18, EIF4G2, GJA1, MKNK2, FADS1, SNAPIN, TMEM231, H2AZ2, STK11IP, FAM167A, DDN, AHNAK, PYCR1, RGS3, DLX1, RASSF3, ARPC4, IDH2, PML, MYORG, TMEM47, DSTN, ARHGAP12, SMARCE1, ATP1B1, ATP1A3, FZD1, ABHD4, RPP40, PDCD6, KIF3B, RET, RAB31, TSC22D4, EDA2R, SEC31A, CHCHD10, NRBP2, CREB3L1, DPYSL3, ZNF180, SPAST, YTHDF1, GRK6, ALDH3A2, CYB5R1, LRRC57, SSR3, SLC9B2, MMD2, ELMO1, SLC7A3, CPLX2, ARC, ELOVL7, SYT16, DSE, MYH14, PYGB, AIF1L, POLD1, AIDA, GPR137C, ALG9, ALDH4A1, SLC39A1, CFAP20, RTN4IP1, LRP4, NR2E1, IGFBP5, ECI2, PLAAT3, NADSYN1, COX6B2, RASSF7, FAM185A, MINPP1, ARL4C, DIO2, TPD52, SFRP1, NFIL3, TOM1, ACSF2, NR4A1, SFT2D2, NHERF1, CELF5, MED8, ASH1L, RGS19, CIART, AMFR, EIF1AD, PPP1R18, ARL4D, ANAPC16, C2CD3, MDC1, ENTPD2, JOSD1, RPS20, PDGFRB, GLDC, BNIP3L, ATP1A2, TIMP3, MACF1, COX6A2, NAAA, TP53INP2, NDRG2, CCDC6, WWTR1, OPN3, USP28, HMGB2, DPF2, APMAP, MFGE8, PDPN, PHYH, ITPRIPL1, UBR7, TMEM248, SPTSSA, EDNRB, MCM3, EGR2, PARVG, EGR1, LRRC75B, FRZB, THRSP, RIN2, ATG4D, EDARADD, FYRD1, SRM, UPP2, HADH, NEFL, FOS, CCDC90B, RELN, USP25, FCGRT, TGFBR1, ISOC1, COL4A5, NRP2, FGF11, FKBP1A, CPAP, LRRC59, DYNLT3, FAM241A, LRRTM4, MEAF6, APOE, CSRP1, ADHFE1, PFKFB3, HADHA, CA5B, MYO5A, EFEMP1, SFMBT2, ASS1, ZDHHC23, CADPS2, ASRGL1, GDPD1, DHODH, PRDX4

Column: supp_gr.276591.122_Supplemental_Table_S5.xlsx-Crebbp_down-hgnc_symbol
Caption: Supplemental Material
Genes (1236): TAB2, AKNA, CBLN1, LRRC3, CAMK1G, ANXA11, TAC3, MYO5B, SV2A, ARL16, CLIC4, RASGRF1, ZNF593, DLL3, PELI1, SLC25A22, CNST, BAALC, TRIB3, ANKRD29, SOAT1, FBXW5, PDCD4, CACNA1G, ARSA, PTPRM, EFNB3, VIPR1, SOS1, WFS1, MGRN1, SLC35B4, PLCB3, KCNJ9, GLP1R, CACNA2D3, ATF5, STAT5B, ACAN, KIF6, TGFB2, CACNG4, FAIM2, ATP1B2, KLHL5, PCSK6, CHST11, ATP2B4, SLC33A2, NMBR, CACNG3, KCNS2, SUSD4, WIPF3, JPH4, HRH2, S100B, LPL, TMIE, IQSEC1, CUX2, RIMS4, TACR1, EPHX1, MDGA1, IGSF3, EPB41L1, RAMP3, CISH, TPD52, SSBP3, TMEM108, DRAXIN, HFE, CYGB, FBLN1, TSPAN14, CARMIL1, MAGI3, LARGE1, AK5, HSPA12A, C1orf94, SLC1A5, SLC12A8, RCN1, SLCO1C1, SLC25A23, ALK, HSPA2, IDUA, LMO4, USP11, VSTM2A, TENT2, SMOC2, CCNA1, RHOQ, ACOT1, PDZRN3, NTRK3, RAP2A, RBFOX2, FXYD7, USP5, NRG3, CAMKK1, LDB2, IGFBP2, DGKZ, RANGAP1, ATP1A2, MINAR1, PRDM8, FLOT2, PCDHAC1, NFYA, ALDH3A2, HSPB8, RAMP1, GPR61, KIAA2013, GRP, LANCL3, ALDH1L2, CLVS2, PPA2, TIMP3, CALB2, VEGFB, KIF3C, NUPR1, CUL3, VPS26B, NFE2L3, KCNH1, DAZAP2, AJAP1, CHST1, SLC24A4, PPP1R16B, TPPP3, VSNL1, YIPF6, N4BP3, PODXL, SLC18A2, L3MBTL4, MAFB, UCP2, CCP110, GABRD, OPN3, TRIM26, ADORA1, RAPGEF3, PHF24, ENTPD3, CAV1, NR2F2, ZNF185, NELL1, PANX2, ADRA2C, MFGE8, DSC1, CORO6, NALF2, KCNK9, HMGCLL1, MAMLD1, RASGRF2, TMX1, CNTN4, ELOVL4, PRR14, SLC16A1, METTL9, LRRC20, AHCYL1, CLIP1, RBMS3, DOK5, SLC15A2, IGFBP4, DUSP18, CACNG5, SLC29A2, GDF10, SEMA6A, PARVG, RAB3B, ROBO3, ADGRA1, CXCL14, LSM11, RASD2, RBFOX3, GFRA2, MAPK8IP1, ARPC4, TXNDC11, GDF15, HRH3, FBXO11, DUSP7, DOLK, RGS11, PHYHIP, C2CD2L, NUCB2, TMOD1, TMEM231, TRIL, SYNM, IGF1, MYRIP, GNG4, ATRNL1, ATG10, LAMA5, PSPH, ELMO1, DHDH, ISOC1, FN1, SCN5A, WNT9A, CDV3, ORMDL1, EGLN3, HPCAL1, SSBP2, PNOC, DCTD, FUT8, CDH24, KIF17, ARRDC2, SLC41A3, WDR6, CACNA1I, SLC45A4, P4HA1, STC2, SYT1, GPR139, UBA3, CWF19L1, COMMD6, GRK5, HADH, TMEM39B, CROCC, CIART, MAP7D2, DPH3, TMEM35A, QSOX2, MICAL2, APBB2, SPRN, GPC3, HCN4, CDH22, SERTAD2, PCDHGC4, NTSR1, GABRA5, ZDHHC23, GRIN2D, UNC119B, GRIA2, MMP24, GYPC, STK32B, ALDH18A1, GALNT3, CREBBP, SDK2, RFLNB, RIPOR2, SYNDIG1, ZC3H12B, CORO1C, ABR, GNG5, ST3GAL1, HRH1, SMURF2, ITGA6, ST8SIA5, CNTNAP1, COL6A2, ITGB3, HS6ST1, CTH, ACKR3, ZBTB46, PDE8A, CLMP, NRG1, MATN2, RELN, GPR88, TRIB2, SNX30, MAML3, PLXDC1, PTPRU, CSGALNACT1, PTGER3, OXTR, SERPINH1, IGSF9B, ZFP41, WIPF2, WNK1, ADAMTS3, ZNF575, ITGA7, CEP83, CCKBR, PAQR3, RGS8, ST8SIA4, ABLIM3, CDH4, TIMCC, KALRN, DLK1, DUSP4, VPS13A, VARS1, MGLL, PAPOLA, HCRTR1, RGS6, RTN4RL2, ADAM19, RAB3IP, SLC35E1, ACOT11, PYCR1, PLPPR4, COX6A2, DOK4, SORCS3, RPS6KA2, ZBTB18, MINDY2, PPP1R12B, SPSB4, DSC3, GABRG2, SMAD3, LYPD6, SPATS2L, UBLCP1, CORO2B, CA8, LINGO1, DUSP15, RAVER2, FBXO7, CPLX3, UNC5B, PGM2, TRIM62, MAL2, PADI2, TCFL5, TRABD2B, GAD2, DOC2A, KCNV1, CGNL1, NXPH1, CEMIP, CLCN2, ZBTB34, RXFP1, SYT3, VGF, DRD2, GDA, CHRM3, VSTM2B, LMO2, PPM1K, EFNB1, GYS1, CCDC85C, AHNAK2, SSPN, MTMR4, CPNE7, ADGRG1, FZD4, PMP22, CENPX, GSDME, MICALL2, HSD17B7, KCNC4, BMP7, RGS10, ALDH1A3, ARRDC4, CNR1, TGFB3, OLFM1, SYT13, PRKCE, NDEL1, GSG1L, NR2F1, SLC29A1, EMX1, SSC5D, MANEAL, DNAJA3, VEGFD, TNIK, AGFG1, CA12, ARHGEF2, IL16, HS6ST3, CACNA2D2, TSPAN5, TMEM176A, GCH1, MGAT5B, UMAD1, MSN, CNIH3, RSPO2, TRHR, MTHFD1L, LAYN, CA5B, CDHR1, TCF24, CHRM4, PDE4B, MAPK3, TTL, COL16A1, ADRA2A, SLC48A1, SLC6A1, PLXNA4, RAB11A, SDC2, CASS4, GALNTL6, ADGRG3, BTBD2, PIEZO2, CNEP1R1, FZD1, SEMA4F, MMP17, ELN, SLC35H1, TIMP2, RCL1, PI4KA, LYPD1, ADORA2B, AQP11, COL4A1, MB21D2, HAS3, NEFL, LHX6, SLC7A5, GNAI3, DISP3, GMPPA, RCOR2, ADAMTS12, CHAC1, QDPR, PDE2A, IGSF21, SYTL2, LARP1B, MASP1, LMAN2L, FGFRL1, PREX1, PFKFB3, TNN, PGM1, PHYHIPL, ABCG4, CIPC, DGKG, ANKRD55, PLXND1, NHERF1, PLXNC1, ESR1, PDPR, ZC3H8, MERTK, ADO, ZNF775, LDAF1, PITPNM3, CREB3L1, FSCN1, APOBEC1, LEPROTL1, PEG3, UBR4, PLK2, CHPT1, EPB41L4A, EHMT2, GAD1, TBC1D5, ADAMTS18, ASIC2, FIBCD1, PPFIBP2, ARL4D, CFAP68, COL6A5, LZTFL1, CD83, ACKR1, RTL4, LIN7B, DPY19L1, KCNA1, PEA15, COL18A1, ARSB, AK4, SIRT3, TNFRSF21, WNK2, ZDHHC22, EFHD1, CAP2, RNF157, LRTM2, NTRK1, ADAMTS15, PGBD5, FOXO6, CRTAC1, MRAS, LIX1, DTNB, HK2, PRR5, CCNJL, DHRS3, SLC1A1, TSHZ3, KCNIP1, DBX2, NPNT, SLA, GPC6, PLLP, CDC42SE2, DIO2, SRA1, NOS1, SLC7A8, GABBR2, MMP2, PTPRN2, TAF9B, FAM171A1, SLC35E4, PKNOX2, MVD, WASF3, ABCA9, PGAP2, SLC17A7, GPHN, DCLRE1A, HMX1, TES, WWOX, CXCL12, NAGA, CMPK2, ENPP2, ENTPD2, PMVK, MATK, S100A16, RHOBTB2, CLK3, CHRM1, AARS1, MMD2, TBCK, ALDOA, ATF4, CCDC116, EIF2B5, SLC19A2, ANXA6, FNDC4, CYP2U1, NOG, TSLIG3A, GJD2, GATM, TUBG2, STAT6, AMPD2, COL6A1, SLC13A5, CLYBL, TMEM168, PPIF, HPCA, USP28, CAMK2B, ISLR2, DNAJC27, EPHB3, EXTL1, ITGA5, MET, EPOP, ITGA4, ADAM22, NAPEPLD, TAF6, CHST8, SCN2B, NARF, RAB18, TMEM237, PTPN5, TCERG1L, SLC16A6, VAC14, SLC24A3, FGD5, PLCH2, ARAP3, LYPD6B, THEM4, ETNK2, CDK8, HCK, SGSM2, RRP12, KLF4, OTUB2, GLCE, ATRN, ABHD17C, LIAT1, DEPTOR, STUM, FBXL2, ATXN2, LETMD1, SMPD3, LHFPL1, LSS, SCUBE1, CPD, PLK5, ACTN2, ELOVL7, TMA7, GPR4, CCDC25, PIGQ, P2RX7, PLPP5, VPS26C, ARHGEF16, PSME3, ICE1, SH3BP4, SIRPA, UNC5A, GABRA2, DDHD1, ADSS2, FOXK2, BMAL1, SSTR2, EPHA8, LRRC59, SLC6A7, DLST, DDIT4, SLC52A2, ANGPTL2, RHOF, GADD45G, MAP6D1, ITPKA, SERPINA3, HTR3A, FADS1, SCNN1A, SOCS2, GUCY1B1, DDR2, METAP1, ATP1A1, DNAJA4, SLC4A8, PCGF5, ZDHHC15, FST, FTH1, TMEM41B, CYP2S1, CROT, MTCH1, SNTA1, TXNRD3, OPTC, PDXK, CHRNA4, ZNF341, RMND5A, ALS2CL, DMAC2, NBL1, ORC6, INPP5J, GPR6, STRADB, SLC9A9, BHLHE40, LANCL2, MIB1, CDH9, KCNIP2, GDF1, FAM163B, SLC32A1, PRRC1, THBD, VXN, SPARCL1, PDYN, GRIK4, SUCLG2, INPP5A, STARD5, CDK19, PROM1, SIDT1, EPDR1, SHISA4, UBE2E3, C1QTNF5, HTRA2, PCSK2, RAB6B, ORAI3, ALPL, NPTX1, SH3PXD2B, RAB3IL1, ELMO2, TOX2, SIK2, ELFN2, CD55, LRRN1, RGS19, ZNF25, GNA12, NTN1, PIK3R5, HTRA1, C1orf74, LRP4, SLC3A2, SERP2, CX3CL1, CYB5R1, SLC25A42, NT5DC2, DCXR, LRRC8A, BTBD6, DMTN, DGKK, CHCHD10, TM6SF1, CPXM1, OTOF, ZNF467, SORCS1, SPATA2L, ATP12A, SYN2, PPP1R3C, NPTXR, TACR3, ZBTB7C, RTN4RL1, MPP2, SLC2A1, IDH3G, RAD23A, LIN7A, PRSS35, CCK, ACO1, ELOVL6, SMOC1, ASTN2, PRAG1, PRKCQ, LRRC2, CPLX2, SERPINF1, SDC4, HEG1, CHRNA3, AKIP1, GNB2, PSAT1, KCNAB1, RBP4, DNAH9, PDLIM4, CAPN3, ADAMTS1, CMTM3, CREG1, FNDC3B, ABHD13, DCAF15, RSPH1, PPP1R1B, TMEM87B, STARD4, PBX2, BAIAP2L2, SEC14L1, SERTM1, UBASH3B, SLC6A11, ZFYVE28, ASIC4, SPCS3, MC4R, DPP6, ACSF2, SIAH2, ANO6, SFXN1, KCNG1, ITGA3, NT5E, SSTR4, SORCS2, RET, MEGF8, BTBD3, HAP1, AP1AR, POMGNT2, OSBPL3, SRL, LRRTM3, RHBDL3, DPF3, IGFBP7, PIP4K2A, ZNF275, SYNPR, NRBP2, SLC38A3, KRT9, CRY2, VPS37A, COLGALT2, CYP46A1, GPR12, SHMT2, GCAT, RASSF5, PPP1R3E, SLAIN2, RAP1GAP, SLC2A4, H6PD, TRO, GAS7, NAA60, MYH8, KCMF1, CPLANE1, ME3, MTMR2, PPA1, NUAK1, GSE1, PRMT7, FNDC1, GALT, KIAA1217, NADSYN1, ST8SIA2, LAMB1, BRINP2, PLCH1, RASA3, COMMD8, PTPRO, CD36, DACT2, SLF1, B3GALT5, RTN4R, MAN2A1, CAMK2A, OSBPL10, MPRIP, CTSO, KLF9, NFIL3, EPB41L2, REXO2, WNT4, CWH43, TLR3, SLC22A3, SEL1L3, SF3B2, SLIT1, FNDC3A, RHBDL1, DAB1, MRPL35, KCNH2, CPNE5, SLCO5A1, CAMKK2, SLC7A3, LRRC75B, SEMA4A, PDE4DIP, PRMT8, MAPRE1, SPON1, GABRG3, RASGEF1A, GRIN3A, AP3S2, DYNLT3, ASIC1, NR1D1, MDH1B, ADAMTS2, SNX7, ABHD2, THRSP, PTPRD, NEK6, RGS16, TIFA, CDH13, APLN, STAC, IGFBP5, CRAT, CMTM5, ARHGAP33, NBEA, MEGF11, LAMA1, TNFRSF19, GSTM5, PLP2, NTM, ZFP57, LRRC8B, SDCCAG8, RPH3A, THAP4, CTHRC1, SVIL, TIMP4, HLF, TPM1, SCN3B, TMEM97, ICAM5, DKKL1, TEC, OPRD1, CDKN1C, PRRT2, GOLPH3, CD44, EIF4EBP1, TM9SF3, CAMKV, GPR137C, PARM1, CSRP1, TNC, STC1, ADORA2A, SCD, ITGAV, HTR6, DSP, IDH3B, SORBS1, ABCA8, SDK1, BCL6, SLC37A2, CRMP1, PITPNM2, FER1L5, WIZ, ACSS2, IQSEC3, RASGRP1, PPP1R3G, PLXNA2, IZUMO4, REEP1, EPAS1, ABCC4, LRRC55, MIMS2, CORT, NUDT11, ZNF804A, MAGEL2, MAF, PLPP4, ANKRD13A, DOP1B, RASAL1, SIDT2, FANK1, NEURL1B, L1CAM, THSD7B, RTN4IP1, REEP6, PPP4R4, PDGFB, SHISA9, PRRT1, MFSD6, RSAD1, SYCE2, KCNJ4, SGCB, CD74, AGAP3, GRM4, TIPE1, CFAP70, TMEM132E, HKDC1, CAMK2N1, ARL8B, UTRN, FRMD4B, C11orf87, CDK2AP1, GAMT, CPAP, ADRA1B, CDPF1, PARP6, CCBE1, UNC80, COL4A2, PPHLN1, SYT10, ANKRD6, PACRG, CBLN4, SGPL1, KCTD13, LRFN2, TMEM41A, TMEM163, ARSG, RGS14, RBFOX1, DCLK3, TSC22D4, PTPRT, JAK3, NKD1, EML2, CNTFR, INF2, SYT17, LRRC4, CRHBP, ABTB3, METRN, FBLIM1, SLC8A2, B3GLCT, SIRAL2, UNC5D, TMCO1, LHFPL2, ATN1, B2M, DAGLA, ZDHHC8, G3BP2, AMOT, STARD7, GM2A, DBP, GPR155, TSPAN17, SHISAL1, CANX, FGFR3, SERPINB9, SELENOP, CLPTM1, FAM131C, AVPR1A, KLHL42, GNPTAB, PDE8B, ACSBG1, COL5A1, LYNX1, KCNA6, FNDC5, CDC42EP2, ACE, E2F1, MED14, CHST2, IMPA2, AMDHD2, NTF3, PIEZO1, KRT77, TMEM65, MLXIP, DEAF1, SIPA1L2, TPPP, PIGA, PPP2R5A, SPHKAP, B3GAT1, CDS1, VPS37C, PEX26, PAGR1, VEGFA, IL4R, TMEM266, RBPMS, TPCN1, CDH11, RSPO1, TLE1, TSHZ2, TNFAIP8, IGSF8, CSNK1A1, OSMR, EPHA4, MTCH2, GREM2, RRBP1, TMEM123, KIFC2, BCL2L11, RASGRP2, SLC9A5, MAN1C1, MTRFR, KCNT1, SBK3, NRP2, GRIK1, ADCY7, NDRG1, DGAT2, DPF1, FCGRT, GGA2, SFXN3, PIP5K1C, TDRD7, GAB2, PLD1, BAIAP3, TEF, ABHD6, CDC20B, RIMKLA, USP13, SERPINE2, INPP4B, STAC2, HLA-A, PRR5L, ARHGEF28, PCDHA13, ID2, BCOR, PKN1, RAP2C, PCYOX1L, CRHR2, ABLIM2, PRKD1, PDZD11, TMEM25

Column: supp_gr.276591.122_Supplemental_Table_S5.xlsx-Ehmt1_down-hgnc_symbol
Caption: Supplemental Material
Genes (921): DGKK, CACNG3, SPRED1, SPOUT1, PPP3CC, PTS, PPP6R2, EPHA10, GPM6A, OGG1, GRIP1, GNG13, OXSR1, PPP1R3G, ALG1, DBP, NPR2, GRM7, RABL3, CTPS1, ENTPD3, MAN2B1, SAV1, RGL1, APPBP2, PYGL, TSC22D4, EXTL1, GFRA2, MAGEL2, ECI2, HEPACAM, ITM2C, FYRD1, EIF2S2, MAP6D1, HACD1, SYT12, ASNS, VARS1, IGFBP5, YWHAE, PNPO, BCKDHB, RAMP2, EPB41L3, CNIH1, ENO2, NUDT5, CORO2B, UBE2W, IAH1, SMAD3, SHISA4, HSPB8, COX6A2, ARL8B, CCBE1, CD59, ASRGL1, ARID5A, ELOC, TOMM40, FAF2, NPM1, SMARCD2, SLC41A3, TAP1, IDUA, RPUSD3, PPP2R5A, FOXK1, SPRED3, SLX4IP, ITGA3, GTF3C6, ISOC1, KCTD12, PPP2R2A, CBLN4, MLH3, ZFAND5, MMP15, CCKBR, F3, CNTNAP1, RPA3, RPGRIP1, KLHL42, GTF3C3, CDKL3, BABAM1, KASH5, CEND1, ATF5, OTUB2, PRPF4, HSD11B1, CRLS1, TASP1, CPNE6, FRMPD4, PAQR3, TMEM129, BTG1, RASGRP4, RRAS2, PPP2CA, EFEMP1, MAPK1IP1L, ADAMTS2, NCOA7, PDCD6, NRIP2, CAMTA2, CERK, IER2, G6PC3, KPNA4, FECH, UBE2E1, FAM171A1, CNOT6, DIO2, PCCA, TNFRSF21, CHN1, SIRT5, VDAC3, SETD7, EMC7, PLP2, ITPKA, TXNDC17, AKNA, HCRTR1, DNAJA2, GPAA1, THYN1, PIGL, SCRG1, COL6A1, TFCP2L1, RASGRF1, TXLNG, ST8SIA5, SERTM1, ALDH18A1, DHRS1, MGRN1, PAQR7, QRSL1, CPEB1, NFU1, SV2A, ARMC5, ACHE, RSPH3, RAB6A, MBNL2, SRP68, EPS15, OSBP, SLC12A4, CD36, SRPRB, RBM11, PPP3CA, TTLL7, USO1, SARAF, ITSN1, TAF4B, PCK2, MRPL17, PIP4P2, CDC37L1, UST, HIBADH, ARFGEF3, CACNA2D3, FGF10, DCAF12L1, ADI1, SMAP2, TEC, PCDHB3, IDH2, SARS1, CYRIB, MRRF, CD44, SPRING1, LARGE1, ARID2, RLN2, YIF1A, KIF5B, SMAD5, CUL2, CSDE1, GAD1, DOCK1, EPHA3, FOS, ALG11, SESN2, SIAH2, PPP2CB, SLC3A2, TSPAN18, MICAL2, SERPINF1, MAP2K1, TPD52, UEVLD, AHCYL1, RAMP1, MRPL30, TENT2, SLC6A9, ANKRD13C, DCTD, DUSP6, ADCY5, PGM2, SPRY4, COG1, PPA2, SLC35B1, RGS20, TGFB3, TAF9B, MIB1, IFTAP, MICU3, SYT13, WARS1, CDC23, ATG10, WDR47, RAD9A, POMT2, NOC2L, CCK, TXNDC12, CLIC1, SEPTIN8, AK5, XPOT, VEGFD, MCF2, SEPTIN7, CPNE8, GRM3, AAGAB, CHAC1, ARL15, GLB1, SORD, PMAIP1, PSIP1, PDE12, RIDA, NIPSNAP3B, ASTN2, ASS1, ELAC2, PDPN, NELL1, MANBA, CYLD, RANBP9, TEX261, TMEM231, EMB, AVIL, GABRA4, GYG1, CRELD1, LAP3, KLF15, DRC3, EYA3, CREG1, SYP, PPP3R1, NAPEPLD, CHCHD10, MIPEP, KCNAB1, ATP5MJ, CSTPP1, CACNA1G, PLTP, STC2, ENPP2, FKBP10, REEP5, ARPC1A, PRPF18, VXN, HERPUD2, DPYD, DHRS7, NAGK, RRS1, NEFM, OTOF, PKNOX2, SERPINH1, HEMK1, B2M, CABP1, HACL1, CAMK2G, MYORG, ATP5MC1, SLC25A27, CEP162, GSTP1, DESI1, LRRN3, LARS1, SENP2, LRRC59, CDC20B, WNT7A, PEX26, TGFB1I1, RENBP, GPAM, FAM219B, PRXL2B, ANKRD55, CAMKK2, IDNK, BACE1, PSAT1, AHCYL2, CTSA, SKIC8, AFMID, MPI, EDARADD, CNDP2, AGPAT5, EIF2AK3, PID1, ATP1B2, CRHR1, EHMT1, INPP5J, NRAS, RFC1, HSD17B8, TRAM1L1, ZDHHC13, NUDT17, MOB1B, COPS5, NAGA, NR4A1, CDK8, PRRG2, TRIB3, QPCT, DIS3L2, LYPD6B, HS6ST1, GLA, AARS1, THOC7, TSEN2, DRC9, CAP2, CEBPA, PPFIA2, MMD2, FOSB, GARS1, LEPROTL1, BTG3, LHX6, GDF10, XIAP, KCNAB3, ATG3, P2RX3, NKAPD1, TSPAN17, CYP7B1, ARC, ADRA2C, ZBTB18, PDE5A, USF2, B3GALT5, TSPAN33, ZNF367, BLOC1S2, CORT, GNPTAB, ABCD2, ACLY, EGR2, SLC35D1, MRPS6, KDSR, SEC23B, NSDHL, DVL3, VEGFB, TMEM43, SH3PXD2A, TSLIG3C, SLC52A2, EGR1, RPL3, INPP4B, FUCA2, GEM, WIPI1, POLR3A, COA8, GATAD2A, ANGPTL6, MRPL37, TIMCC, DCPH1, RGCC, STK40, LSM12, HTRA2, TSEN15, LIN7C, LAMC2, ABCE1, HIGD2A, ERGIC2, RNF19B, VAC14, MT3, EXT1, AFG3L2, CLIC4, JUNB, RRP12, CCN3, SLCO1C1, TJP3, AMACR, TRIM66, KLHL5, DNAJC10, JOSD1, RPS26, CLCN5, NMT1, SHARPIN, PHF10, RELL2, FCGRT, IYD, TCEA1, PHGDH, ATF4, PIP5K1B, GATC, LMX1B, BAHD1, SLC36A4, DYM, GMPR2, APOO, EIF2A, REEP4, YWHAQ, STEEP1, JAGN1, GTF2B, NGDN, LUZP1, CALCRL, GSTM5, DCN, GDF15, PMPCA, ITGBL1, MRPL13, OSGIN1, FYB1, ENTREP1, SKIC3, PSTPIP1, TMEM167A, FGD5, LYNX1, TTPAL, FRZB, AEBP2, HTR2C, PRUNE2, SGSH, FAM174B, DCLK3, GABRA5, JAK2, FIBCD1, DGKB, EFR3A, SHMT2, NMT2, SLC30A2, STX18, ACOT1, GPX4, APOE, UBA3, TSLIG3B, PKP4, CARS1, NFKBIZ, PDZD11, PTPN4, SORCS3, PRDX6, TFDP1, FDFT1, ZDHHC12, DACH2, DNAI2, RABGGTB, ERLEC1, MOSPD1, TARS1, KRT222, DGKG, LGALS1, CREB3L1, MISO1, MARCHF8, TM2D1, KCNIP1, PROM1, ABTB3, NUPR1, TSC22D3, TRAM1, ZNF442, PEF1, PTK2B, C7orf25, NIPA2, SLC6A1, CPLX3, CCT7, CPOX, RPH3A, PDYN, LAYN, PFN4, DSEL, CDV3, GPHN, RFTN1, EFCC1, PRDX5, DLC1, PDGFB, SLC6A7, ARX, ACADM, EHD3, ALKAL2, DPP9, EIF4E2, CRADD, NDUFA12, APMAP, NEK1, NARS1, NAPG, INF2, ARMC1, IDH3A, GHITM, PARP6, NME2, TSPAN2, CHRM1, SLC1A5, PPP1R15A, HHIP, GNG5, TRAPPC2, LRP11, NIP7, SPRN, FGFR3, TTC7B, KLF9, STX4, ARSB, AOPEP, CPNE7, IPCEF1, MINDY1, EXOSC5, BDNF, PPID, GASK1B, MASP1, FBLN5, TOMM70, SLIT2, USP25, NKD1, CXCL12, EGR4, TMEM65, NEFL, LBHD1, B3GNT5, HPS3, CAMK1G, NBL1, SGTB, SLC39A11, ITGA7, NUDT4, ZIC5, DAZAP2, NUDT18, GABRB1, XRCC5, CDK14, ABCF2, TIMP4, LACTB2, NCEH1, AEN, ALDH1L2, ZBED3, TRMT61A, HSPA9, KCNJ9, ALDH3A2, PLCB3, RFX5, SLC25A33, GRK2, RXFP3, ERGIC1, ACAD11, ANXA11, COX6B2, COX14, MANSC1, COPS7A, RCC2, MAL2, DCAKD, TMEM101, SLC43A2, KCTD6, AARD, TMEM150C, SYT10, MED27, GADD45G, WBP4, ECH1, PYGB, PLD3, KHK, CAMK2A, CRHBP, KCNG2, RIOK2, ABHD10, ADAM23, NBEAL2, DCUN1D1, RBFOX3, ARHGDIA, PAQR8, DHRS13, MTFP1, DNAJC15, RASAL1, NEK6, PSMA5, VPS13A, POLD4, MYO1B, SCN2B, GGACT, SAMD9L, PDLIM5, CDK2AP1, RAB3D, HAP1, PCNP, PTTG1, ARAP3, SOS1, TSLIG1, SDCCAG8, PLK3, RSPO1, TCF24, PSMB10, SLC7A5, RXYLT1, KCNAB2, MAPK3, ZCCHC17, IST1, PREPL, MARK3, MFSD6, THEM4, RNF138, TDP2, C17orf58, PHACTR2, LRRC55, NTRK1, SIRAL2, HLA-A, CYB5R1, SLC7A3, RTN4IP1, FCGR2A, SLIT3, CRY1, METAP1, HFE, DNAJA3, TPRN, SLC16A9, CRPPA, BCAT1, GRP, DCXR, KCNK2, LGALS8, RDH10, CAMTA1, RETREG1, COL26A1, TRNT1, SHC3, PTHLH, MAGI3, PCSK2, AK4, BRINP2, SLC41A1, CALB1, BAALC, AFF1, DUSP4, ASIC2, TIMM8A, BABAM2, CDK7, ZDHHC15, MLF2, GNE, HERPUD1, RHOQ, CEBPB, FXR1, KCNT2, S100A16, PLAAT3, PIK3CB, CALB2, ATRNL1, RMND5A, SLC33A2, HTATIP2, TXNIP, TRIL, PIEZO2, LRRC24, VGF, COMMD1, RCBTB2, NDUFA6, BYSL, PSPH, SH3KBP1, COCH, GABRD, CYBRD1, PTPRM, EIF4EBP1, CEP63, SLC9A9, KRTCAP2, PTER, NFE2L1, RNF11, LNX1, SEH1L, STAB1, LIMS1, TOMM22, RRM2B, USP13, FICD, CR2, COL6A2, ATG4B, SHISA6, GPR12, PAQR9, FAM185A, IGFBP4, AGL, CNPY2, RHBDL1, EIF5A2, RASGEF1B, PCDHB6, ADAMTS18, SORT1, NIBAN1, SYNJ2, ARL4D, PYCR1, DUSP14, SELENOM, AVPI1, GLRB, HADH, WWOX, MAN1A1, FAIM2, C2CD3, ISOC2, SLC18B1, AGA, EIF3C, TAF15, OMG, ACSL5, SLC16A1, RPF1, CAMKK1, UGP2, ELOVL4, EPOP, EEF1E1, ZNF395, WHRN, SLC29A2, RBP4, VSTM2A, CAB39L, ATPAF1, PDCD4, RET, RCN3, CYB5R2, SNAPC3, METTL9, BSCL2, ZFYVE9, FBXO2, MARS1, FGF14, SSU72, GFAP, RNF187, HIPK4, ACBD6, DUSP19, MMP9, DDR2, CORO6, RASA3, RBFOX1, USP10, LMAN2L, EMC9, SMDT1, ECHDC2, SST, DNAJC14, LMO1, CLIP4, NDUFAB1, CASS4, ALDH6A1, HEBP1, MRPS18B, HMOX1, HMGCS1, ZNF616, RILPL2, DNAJC3, RNF113A, PIERCE1, INSYN1, ALDOC, FKBP14, ABCA8, TBCEL, PRDX3, RNASET2, CADPS, ENTPD2, ALAD, CDK5RAP1, UNKL, UGCG, OTUD6B

Column: supp_gr.276591.122_Supplemental_Table_S4.xlsx-NarrowSigDown_GWresults-hgnc_symbol
Caption: Supplemental Material
Genes (201): ACSF2, COX6B2, SDCCAG8, SLC25A23, SLC41A3, APMAP, NADSYN1, C1QTNF5, ECI2, PLCB3, MMP24, SV2A, FOS, CDV3, EPHA8, RASAL1, SLC43A2, GSTM5, TPD52, NRP2, DNAI2, LEPROTL1, IGSF21, SLC35H1, THRSP, SOCS2, DAZAP2, ZNF575, SLC6A11, EGR2, CALB2, SLCO1C1, MDGA1, VPS13A, NHERF1, HAP1, APOE, ARC, NBEAL2, SLC33A2, GPR139, ARL4D, DCN, FAM131C, DUSP6, ZNF395, PYGB, IGFBP5, ENTPD2, METTL9, GPR12, GAD1, DHODH, DIO2, ADAMTS18, SMAD3, ARHGAP33, CHCHD10, B3GALT5, FCGRT, S100A16, IDH2, SIAH2, WNT7A, LYPD6B, FYRD1, NTSR1, EGLN3, FAIM2, CREB3L1, TSC22D4, GNG5, ANXA11, RTN4IP1, CA5B, TMEM231, LRRC59, NEFL, HLA-A, ATF5, TSPAN18, ATP1B2, AKNA, PYCR1, NKD1, FGFR3, KLHL42, SLC32A1, TIMP4, IGSF8, EFNB3, N4BP3, COX6A2, MTMR4, RPH3A, STC2, SLC7A3, METAP1, TAF9B, MFGE8, MYORG, FAM171A1, SLC29A2, DEAF1, SHISA4, EGR1, CERS1, NFIL3, RHBDL1, LRRC75B, CACNG3, OTOF, BRINP2, DLX1, PDCD4, CYB5R1, CACNA1G, SIRT3, LRP4, CXCL12, RCN3, USP11, MAGEL2, PARVG, NEK6, DCLK3, SLC6A1, MASP1, ATP1A2, HADH, TIMP3, CCN3, VEGFB, C2CD3, NR4A1, CYGB, NAGA, ARX, CBLN4, RASA3, ISOC1, TIMP2, IGFBP4, MAPK3, FAM163B, TAP1, RPS20, ADGRG1, AIF1L, SORD, PPP1R3G, RGS19, LMAN2L, CPAP, GDF10, BTBD2, RHOQ, UNC5B, PEX26, GNAI3, ASRGL1, RAB3IL1, FADS1, ACAA2, HS6ST1, RAD9A, MMD2, PLAAT3, DBP, GYS1, B3GAT1, SLC6A7, SMOC1, SNTA1, FIBCD1, ENTPD3, MGRN1, THAP4, VEGFD, CHRM1, SLC52A2, ADAMTS2, PSAT1, LHX6, SLC25A22, GRIN2D, MGAT5B, NELL1, PIEZO2, ALDH3A2, GFRA2, KLHL5, KCNIP1, PDPN, AHCYL1, ACTN2, WWOX, RET, CCK, SEPTIN8, CSRP1

Column: supp_gr.276591.122_Supplemental_Table_S4.xlsx-NarrowSigUp_GWresults-hgnc_symbol
Caption: Supplemental Material
Genes (118): ATOSB, TPX2, SGO1, TMF1, RNF169, SOCS7, DYSF, MESD, RPS6KA6, TBC1D16, ATAD2, SP4, VPS4B, MORC3, MELK, NDC80, ATXN7L3B, NEB, ST13, FOXM1, VGF, KIF11, TOP2A, ZNF646, H1-2, KIF21A, TMCC1, NUF2, CC2D1B, CDCA3, SGMS2, DYNC2I1, TP53INP1, TRAK2, COL11A2, PKD1, PRICKLE1, H3C8, MKI67, PRR11, UBE2C, KNSTRN, KNL1, G2E3, RGS4, OSBPL8, HIP1R, ATP8A2, WDR90, ADM, BAZ2B, RNF6, MCM5, SCAI, SART3, KRAS, TTF1, MAN1A1, DUSP8, ASPM, PXDN, AP1G2, ACVR1C, MOSPD1, ADCYAP1, ARGLU1, ANKRD52, GLYCTK, NUSAP1, ELL2, CCNA2, NCAPH, KNOP1, MME, ATP9B, RAPGEF6, GDF9, SLC39A14, UHRF1, FOXP2, RIN1, CAST, PTGER1, RRM2, IKZF5, DLGAP5, ETV5, CCNB1, SCAF8, CKAP2L, ATXN1L, EAF1, CDC20, NRP1, VMAC, CD99L2, REM2, BUB1B, PCLAF, RBBP6, TACC3, ARID4B, BIRC5, LUC7L3, CCND1, JUP, SEMA3C, SCAMP2, PPIG, NES, KIAA1191, CNOT9, SPRED3, TOGARAM2, ASPNAT, FGF13, GPR149, FBF1
